Paper: PMC10545891 (part 3 of 5)
Gene lists read by software from the paper's tables and supplementary files (Rummagene). Names were converted to human gene symbols, whatever the organism studied; row order is not kept.

Column: CTM2-13-e1429-s002.xls-Table_S5-Unnamed_7
Caption: cells, unbiasedly determined by their gene profiles and canonical markers (Figure 1C and Table **S3**)  Supporting Information  Click here for additional data file
Genes (1895): A2M, AAK1, ABCA1, ABCG1, ABHD12, ABHD17A, ABL2, ABR, ABRACL, ACAN, ACAP1, ACP1, ACP5, ACSL1, ACSL5, ACTB, ACTG1, ACTN1, ACTN4, ACTR3, ADA2, ADAM10, ADAM19, ADAM28, ADAM8, ADAM9, ADAP2, ADAR, ADD3, ADGRE2, ADGRE5, ADIRF, ADISSP, AEBP1, AFF4, AGPAT1, AHNAK, AHR, AIF1, AIP, AKAP13, AKAP9, AKIRIN2, AKNA, AKR1A1, AKR1B10, AKR7A2, ALDH2, ALDOA, ALOX5, ALOX5AP, AMD1, AMPD2, ANAPC11, ANAPC16, ANKH, ANKRD10, ANKRD11, ANKRD12, ANKRD33B, ANKRD37, ANKRD44, ANPEP, ANTXR2, ANXA1, ANXA2, ANXA6, ANXA7, AOAH, AP1B1, AP1S2, AP2A2, APAF1, APBB1IP, APH1A, APLP2, APMAP, APOC1, APOE, APP, APPL1, APRT, ARAP1, AREG, ARF5, ARF6, ARGLU1, ARHGAP15, ARHGAP18, ARHGAP21, ARHGAP26, ARHGAP30, ARHGAP4, ARHGAP9, ARHGDIB, ARHGEF1, ARID4A, ARID4B, ARID5A, ARL4A, ARL4C, ARL6IP1, ARL6IP4, ARL6IP5, ARLN, ARPC1B, ARPC2, ARPC3, ARPC4, ARPC5, ARPP19, ARRDC3, ASAH1, ASAP1, ASB2, ASXL1, ATF3, ATF4, ATF5, ATF7IP, ATG3, ATM, ATOX1, ATP13A3, ATP1B1, ATP1B3, ATP2A2, ATP2B1, ATP5F1B, ATP5F1C, ATP5F1E, ATP5IF1, ATP5MC2, ATP5MC3, ATP5ME, ATP5MF, ATP5MG, ATP5MK, ATP5PD, ATP5PF, ATP5PO, ATP6AP1, ATP6AP2, ATP6V0A1, ATP6V0B, ATP6V0C, ATP6V0E1, ATP6V1B2, ATP6V1F, ATRAID, ATRX, AVPI1, AXL, B2M, B3GNT5, B4GALT1, BACC1, BACH1, BAG3, BASP1, BATF3, BAX, BAZ1A, BAZ2B, BCAT1, BCL11B, BCL2, BCL2A1, BCL2L11, BCL3, BCL7C, BEX3, BHLHE40, BID, BIN2, BIRC3, BLOC1S1, BLVRA, BLVRB, BMP2K, BNIP3, BOD1L1, BORCS5, BPTF, BRD2, BRI3, BRK1, BST2, BTF3, BTF3L4, BTG1, BTG2, BUB3, BUD23, BZW1, C12orf57, C18orf32, C19orf38, C19orf53, C1QA, C1QB, C1QBP, C1QC, C1QTNF3, C1orf162, C1orf21, C1orf54, C3, C3AR1, C5AR1, C6orf62, C9orf78, CA3, CACYBP, CADM1, CALHM6, CALM1, CALM2, CALM3, CALR, CAMK2D, CAP1, CAPG, CAPZA2, CAPZB, CARD16, CASP1, CAST, CAT, CAV1, CBL, CBR1, CCDC107, CCDC6, CCDC85B, CCDC88A, CCL17, CCL19, CCL2, CCL22, CCL3, CCL3L1, CCL4, CCL4L2, CCL5, CCN2, CCND1, CCND2, CCND3, CCNH, CCNI, CCNL1, CCNT1, CCR1, CCR7, CCT2, CCT6A, CCT8, CD109, CD14, CD163, CD164, CD1C, CD1D, CD1E, CD2, CD24, CD247, CD300A, CD300C, CD300LB, CD33, CD37, CD3D, CD3E, CD3G, CD4, CD40, CD44, CD47, CD48, CD52, CD53, CD55, CD58, CD59, CD6, CD63, CD68, CD69, CD7, CD74, CD81, CD82, CD83, CD84, CD86, CD9, CD93, CD96, CD99, CDC37, CDC42, CDC42EP3, CDC42SE2, CDK2AP1, CDK2AP2, CDKN1A, CDKN1B, CEBPA, CEBPB, CEBPD, CELF2, CEP170, CEP350, CERS6, CFD, CFL1, CFLAR, CFP, CHCHD10, CHCHD2, CHD1, CHD2, CHD3, CHMP1B, CHMP4A, CHMP5, CHST11, CIITA, CIMAP1B, CIRBP, CITED2, CKB, CKLF, CKS2, CLEC10A, CLEC2B, CLEC4A, CLEC5A, CLEC7A, CLEC9A, CLIC1, CLIC2, CLK1, CLNK, CLNS1A, CLTA, CLU, CMPK2, CMTM6, CNN2, CNOT2, COPS6, COPS9, COPZ1, CORO1A, COTL1, COX16, COX17, COX5A, COX5B, COX6A1, COX6B1, COX6C, COX7A1, COX7A2, COX7A2L, COX7B, COX7C, COX8A, COXFA4, COXFA4L2, COXFA4L3, CPM, CPNE3, CPVL, CREB5, CREG1, CREM, CRIP1, CRTAP, CRYAB, CRYBG1, CSDE1, CSF1R, CSF2RA, CSF3R, CSK, CSRNP1, CSRP1, CST3, CST7, CSTA, CSTB, CTNNB1, CTSA, CTSB, CTSC, CTSD, CTSH, CTSL, CTSS, CTSW, CTSZ, CUTA, CXCL10, CXCL16, CXCL2, CXCL3, CXCL8, CXCR3, CXCR4, CYB5A, CYB5R3, CYBA, CYBB, CYFIP1, CYLD, CYP27A1, CYP2S1, CYRIA, CYTH1, CYTH4, CYTIP, DAB2, DAPK1, DAPP1, DBN1, DCTPP1, DCXR, DDIT3, DDIT4, DDT, DDX21, DDX24, DDX3X, DDX3Y, DDX5, DEF6, DENND1B, DIAPH1, DMXL2, DNAJA1, DNAJB1, DNAJC15, DNAJC3, DNAJC4, DNASE1L3, DNM2, DNMT1, DNPH1, DNTTIP2, DOCK10, DOCK2, DOCK4, DOCK8, DOK2, DPP7, DRAP1, DSE, DSTN, DUS1L, DUSP1, DUSP2, DUSP4, DUSP5, DYNC1H1, DYNLL1, DYNLRB1, DYNLT1, EBI3, ECRG4, EDEM1, EDF1, EEF1A1, EEF1B2, EEF1D, EEF1G, EEF2, EEIG2, EFEMP1, EFHD2, EGLN2, EGLN3, EGR1, EGR2, EHBP1L1, EID1, EIF1, EIF2AK2, EIF2S2, EIF3A, EIF3E, EIF3F, EIF3H, EIF3L, EIF3M, EIF4A1, EIF4A2, EIF4A3, EIF4B, EIF4E, EIF5, EIF6, ELF1, ELL2, ELMO1, ELOB, ELOC, ELOVL5, EMB, EMILIN2, EML4, EMP3, ENG, ENO1, ENSA, ENTPD1, EPB41L3, EPC1, EPSTI1, ERH, ERICH1, ERN1, ESYT2, ETHE1, ETS1, ETS2, ETV3, ETV6, EVI2A, EVI2B, EVL, EWSR1, EZR, F13A1, FAM107B, FAM133B, FAU, FBP1, FBXO27, FCER1A, FCER1G, FCGR1A, FCGR2A, FCGR2B, FCGR3A, FCGRT, FCHO2, FCHSD2, FCN1, FERMT3, FES, FGL2, FGR, FILIP1L, FIS1, FKBP1B, FKBP2, FLI1, FLNA, FLOT2, FLT1, FLT3, FLT3LG, FMNL1, FMNL2, FMOD, FN1, FNBP1, FNDC3A, FNDC3B, FNIP1, FNIP2, FOLR2, FOS, FOSB, FOSL2, FOXN3, FOXO3, FOXP1, FPR1, FPR3, FRMD4A, FRMD4B, FSCN1, FTL, FUCA1, FUNDC2, FUS, FXR1, FXYD5, FYB1, FYN, FYRD1, FYTTD1, G0S2, G3BP2, GAA, GABARAP, GABARAPL1, GABARAPL2, GADD45A, GADD45B, GADD45G, GADD45GIP1, GAPDH, GATM, GBP1, GBP2, GBP4, GBP5, GCA, GCC2, GDI2, GEM, GGA1, GIMAP4, GIMAP7, GK, GLA, GLIPR1, GLIPR2, GLS, GLTP, GLUD1, GLUL, GM2A, GNA13, GNA15, GNAI2, GNAQ, GNAS, GNB2, GNG10, GNG2, GNG5, GNS, GPAT3, GPBP1, GPCPD1, GPNMB, GPR137B, GPR157, GPR183, GPR34, GPR65, GPRIN3, GPX4, GRAMD1A, GRB2, GRINA, GRK2, GRN, GRSF1, GSN, GSTK1, GSTP1, GTF2A2, GTF2B, GTF3A, GUK1, GYPC, GZMA, GZMK, GZMM, H1-10, H2AX, H2AZ1, H2AZ2, H3-3A, H3-3B, H4C3, HAVCR2, HBEGF, HCAR2, HCK, HCLS1, HCST, HDAC9, HDLBP, HECA, HERC5, HERPUD1, HEXA, HEXB, HGSNAT, HIF1A, HIGD2A, HINT1, HLA-A, HLA-B, HLA-C, HLA-DMA, HLA-DMB, HLA-DOA, HLA-DOB, HLA-DPA1, HLA-DPB1, HLA-DQA1, HLA-DQA2, HLA-DQB1, HLA-DQB2, HLA-DRA, HLA-DRB1, HLA-DRB5, HLA-E, HLA-F, HMGA1, HMGN1, HMGN2, HMGN3, HMOX1, HNMT, HNRNPA0, HNRNPA1, HNRNPA2B1, HNRNPH1, HNRNPK, HNRNPL, HNRNPU, HOOK2, HOPX, HPS5, HSBP1, HSP90AA1, HSP90AB1, HSP90B1, HSPA1A, HSPA1B, HSPA5, HSPA6, HSPA8, HSPA9, HSPB1, HSPD1, HSPE1, HSPH1, ICAM1, ICAM3, ID2, IDH2, IDO1, IDS, IER2, IER3, IER5, IER5L, IFI16, IFI27, IFI27L2, IFI30, IFI35, IFI44L, IFI6, IFIH1, IFIT1, IFIT2, IFIT3, IFITM1, IFITM2, IFITM3, IFNGR1, IFNGR2, IFRD1, IFT20, IFT25, IGF1, IGFBP2, IGFLR1, IGSF6, IK, IKZF1, IL10RA, IL13RA1, IL16, IL17RA, IL1B, IL1RN, IL2RG, IL32, IL4I1, IL6R, IL6ST, IL7R, IMPDH2, INPP5D, INSIG1, INTS6, IQGAP1, IQGAP2, IRAK3, IRF1, IRF2BP2, IRF7, IRF8, IRS2, ISCU, ISG15, ISG20, ISG20L2, ITGA4, ITGA5, ITGAM, ITGAX, ITGB2, ITGB7, ITM2A, ITM2B, ITM2C, ITPR2, ITSN2, IVNS1ABP, JAK1, JAK2, JAML, JARID2, JMJD1C, JOSD1, JPT1, JTB, JUN, JUNB, JUND, KCNK6, KCTD12, KDELR1, KDELR2, KDM2A, KDM2B, KDM6B, KIF2A, KLF10, KLF13, KLF2, KLF4, KLF6, KLRB1, KMT2A, KMT2C, KMT2E, KRT10, KRT18, KRT19, KRT8, KRTCAP2, KYNU, LACTB, LAD1, LAIR1, LAMP1, LAMP2, LAMP3, LAMTOR5, LAP3, LAPTM5, LAT, LAT2, LBH, LCK, LCP1, LCP2, LDHA, LDHB, LDLRAD4, LEPROTL1, LFNG, LGALS1, LGALS2, LGALS3, LGALS3BP, LGALS9, LGMN, LHFPL2, LILRB1, LILRB2, LILRB3, LILRB4, LIMD2, LIME1, LIMS1, LIPA, LITAF, LMNA, LMO2, LNPEP, LPAR6, LPCAT2, LPP, LPXN, LRP1, LRRFIP1, LRRFIP2, LRRK1, LSM3, LSM5, LSM6, LSM7, LSP1, LST1, LTB, LTC4S, LUC7L3, LY6E, LY75, LYN, LYRM4, LYST, LYZ, MACF1, MACROH2A1, MAF, MAFB, MAFF, MALT1, MAN1A1, MAN2B1, MANBA, MAP2K1, MAP2K3, MAP3K13, MAP3K2, MAP3K8, MAP4, MAPRE2, MARCKS, MARCKSL1, MAT2A, MBD2, MBNL1, MBOAT7, MBP, MCL1, MCOLN1, MCOLN2, MCTP1, MCUR1, MDFIC, MDH1, MDH2, MEA1, MED13L, MEF2A, MEF2C, METRNL, MFSD1, MFSD12, MGAT1, MGAT4A, MGLL, MGST1, MGST3, MICAL1, MICOS10, MIDN, MIER1, MIF, MIS18BP1, MKNK1, MMP19, MMP9, MNDA, MOB1A, MOB3B, MORF4L1, MPC2, MPEG1, MPG, MPHOSPH8, MPP1, MRC1, MRGPRX3, MRPL20, MRPL41, MRPL51, MRPL57, MRPS21, MRPS6, MS4A4A, MS4A6A, MS4A7, MSN, MSR1, MT-ATP6, MT-ATP8, MT-CO1, MT-CO2, MT-CO3, MT-CYB, MT-ND1, MT-ND2, MT-ND3, MT-ND4, MT-ND4L, MT-ND5, MT-ND6, MT1E, MT1X, MT2A, MTDH, MTHFD2, MTSS1, MVP, MX1, MX2, MXD1, MYADM, MYCBP2, MYD88, MYH9, MYL12A, MYL12B, MYL6, MYLIP, MYO1E, MYO1F, MYO5A, MYO9B, MZT2A, MZT2B, N4BP2L1, N4BP2L2, NAAA, NABP1, NACA, NAF1, NAGK, NAIP, NAMPT, NANS, NAP1L1, NAPA, NASP, NBPF26, NCCRP1, NCF1, NCF2, NCF4, NCKAP1L, NCOR1, NCOR2, NDEL1, NDRG2, NDUFA1, NDUFA13, NDUFA2, NDUFA3, NDUFA7, NDUFAB1, NDUFAF3, NDUFB1, NDUFB10, NDUFB11, NDUFB2, NDUFB3, NDUFB4, NDUFB5, NDUFB6, NDUFB7, NDUFC1, NDUFC2, NDUFS4, NDUFS5, NDUFS6, NDUFV2, NECAP2, NECTIN2, NEDD8, NENF, NET1, NEU1, NFAT5, NFATC2, NFE2L2, NFIC, NFIL3, NFKB1, NFKB2, NFKBIA, NFKBID, NFKBIE, NFKBIZ, NHERF1, NHP2, NIBAN1, NICOL1, NINJ1, NKG7, NKTR, NLRP3, NME2, NME4, NMI, NOL7, NOP10, NOP53, NOP58, NOSIP, NPC2, NPL, NPM1, NR4A1, NR4A2, NR4A3, NRARP, NRIP1, NRP1, NRP2, NSA2, NSD3, NSMCE1, NUB1, NUCLEOLIN, NUDT4, NUFIP2, NUPR1, OAS1, OAS2, OAS3, OGFRL1, OLA1, OLR1, OPN3, ORAI1, OSBPL8, OSM, OST4, OSTF1, OTUD1, OXA1L, OXSR1, P4HB, PABPC1, PABPN1, PAG1, PAIP2, PAK1, PALM2AKAP2, PAPSS2, PARK7, PARP14, PARP8, PARVG, PAXX, PCBD1, PCBP1, PCF11, PCNP, PDCD4, PDCD5, PDE4A, PDE4B, PDE4DIP, PDE7A, PDIA3, PDLIM1, PDLIM7, PDXK, PEA15, PEBP1, PECAM1, PELI1, PER1, PFDN5, PFKFB3, PFKL, PFN1, PHACTR1, PHACTR2, PHB1, PHF11, PHF3, PHLDA1, PHLDA2, PHPT1, PIAS1, PICALM, PID1, PIK3IP1, PIK3R1, PILRA, PIM1, PIM2, PIM3, PIP4K2A, PITPNA, PKIB, PKM, PLAAT3, PLAAT4, PLAU, PLAUR, PLBD1, PLCB2, PLCD1, PLD3, PLD4, PLEC, PLEK, PLEKHM2, PLEKHO1, PLEKHO2, PLIN2, PLK3, PLP2, PLPP1, PLSCR1, PLTP, PLXDC2, PLXND1, PMAIP1, PNISR, PNP, PNRC1, POLD4, POLR1F, POLR2A, POLR2E, POLR2J, POLR2L, POU2F2, PPA1, PPARD, PPDPF, PPIA, PPIF, PPM1M, PPP1CB, PPP1R10, PPP1R12A, PPP1R14B, PPP1R15A, PPP1R15B, PPP1R18, PPP1R2, PPP2R5C, PPP4R3A, PPT1, PQBP1, PRAM1, PRCP, PRDM1, PRDX1, PRDX3, PRDX5, PRDX6, PREX1, PRKAR2B, PRKCB, PRKCH, PRMT2, PRMT9, PRNP, PRPF38B, PRR13, PRRC2C, PSAP, PSIP1, PSMA2, PSMA3, PSMA4, PSMA6, PSMA7, PSMB1, PSMB10, PSMB8, PSMB9, PSMC2, PSMC6, PSMD4, PSMD8, PSME1, PSME2, PSTPIP1, PSTPIP2, PTAFR, PTGER4, PTGES2, PTGES3, PTMA, PTMS, PTP4A2, PTPN1, PTPN2, PTPN6, PTPN7, PTPRC, PTPRCAP, PTPRE, PTPRJ, PURA, PURB, QKI, QPCT, QSOX1, R3HDM4, RAB10, RAB11A, RAB11FIP1, RAB20, RAB24, RAB29, RAB31, RAB32, RAB3B, RAB5A, RAB5C, RAB5IF, RAB7A, RAB7B, RAB8B, RAB9A, RABGAP1L, RAC1, RAC2, RACK1, RAD21, RALA, RALGAPA1, RALGDS, RALY, RAN, RANBP2, RAP1A, RAP1B, RAP2B, RAPGEF1, RARA, RARRES2, RASAL3, RASD1, RASGEF1B, RASSF2, RASSF4, RASSF5, RBBP6, RBL2, RBM25, RBM3, RBM38, RBM39, RBM47, RBPJ, RBX1, RCC2, RCN2, RCOR1, RCSD1, REEP5, REL, RELB, REPIN1, RESF1, REST, REV3L, RFTN1, RGCC, RGL1, RGS1, RGS10, RGS2, RHBDF2, RHEB, RHOA, RHOB, RHOBTB3, RHOC, RHOF, RHOG, RHOH, RHOQ, RHOU, RILPL2, RIN3, RIPK2, RNASE1, RNASE6, RNASET2, RNF115, RNF13, RNF130, RNF139, RNF144B, RNF145, RNF149, RNF181, RNF19A, RNF213, RNF5, RNH1, ROCK1, ROMO1, RORA, RPL10, RPL10A, RPL11, RPL12, RPL13, RPL14, RPL15, RPL17, RPL18, RPL18A, RPL19, RPL21, RPL22, RPL23, RPL23A, RPL24, RPL26, RPL27, RPL27A, RPL28, RPL29, RPL3, RPL30, RPL31, RPL32, RPL34, RPL35, RPL35A, RPL36, RPL36A, RPL36AL, RPL37, RPL37A, RPL38, RPL39, RPL4, RPL41, RPL5, RPL6, RPL7A, RPL8, RPL9, RPLP0, RPLP1, RPLP2, RPS11, RPS12, RPS13, RPS14, RPS15, RPS15A, RPS16, RPS18, RPS19, RPS2, RPS20, RPS21, RPS23, RPS24, RPS25, RPS26, RPS27, RPS27A, RPS27L, RPS28, RPS29, RPS3, RPS3A, RPS4X, RPS4Y1, RPS5, RPS6, RPS7, RPS8, RPS9, RPSA, RSAD2, RSBN1L, RSF1, RSL1D1, RSRC2, RSRP1, RTCB, RTN1, RTN4, RUBCNL, RUFY3, RUNX1, RUNX3, RWDD1, S100A1, S100A10, S100A11, S100A13, S100A4, S100A6, S100A8, S100A9, S100B, SAMD9L, SAMHD1, SAMSN1, SARAF, SAT1, SATB1, SCAF11, SCARB2, SCNM1, SCP2, SCPEP1, SDC3, SDCBP, SDCCAG8, SDHC, SDHD, SDS, SEC11A, SEC61B, SEC61G, SECTM1, SELENOK, SELENOM, SELENOP, SELENOW, SELPLG, SEM1, SEMA4A, SEPHS2, SEPTIN1, SEPTIN6, SEPTIN7, SEPTIN9, SERF2, SERP1, SERPINA1, SERPINB1, SERPINB9, SERPINF1, SERPINF2, SERPING1, SERTAD1, SETX, SF1, SF3A1, SF3B1, SF3B2, SF3B6, SFPQ, SFT2D2, SGK1, SH2B3, SH3BGRL, SH3BGRL3, SH3BP5, SHISA5, SHTN1, SIAH2, SIGIRR, SIGLEC1, SINHCAF, SIRPA, SKAP1, SKIL, SKP1, SLA, SLAMF7, SLAMF8, SLC11A1, SLC15A3, SLC1A3, SLC1A5, SLC25A19, SLC25A37, SLC25A5, SLC25A6, SLC2A3, SLC2A5, SLC37A2, SLC38A2, SLC3A2, SLC40A1, SLC43A2, SLC43A3, SLC46A3, SLC4A7, SLC7A5, SLC8A1, SLCO2B1, SLIRP, SMAD7, SMAP2, SMARCA2, SMCHD1, SMCO4, SMDT1, SMIM14, SMIM26, SNAI1, SNN, SNORC, SNRPB, SNRPD2, SNRPD3, SNRPF, SNU13, SNX10, SNX2, SNX29, SNX3, SNX6, SNX9, SOAT1, SOCS1, SOCS3, SOD1, SOD2, SON, SORL1, SP100, SP110, SPAG9, SPATS2L, SPEN, SPG21, SPI1, SPINT2, SPN, SPNS1, SPOCK2, SPP1, SPPL2A, SPRED1, SPSB3, SPTAN1, SPTBN1, SQSTM1, SRGAP2, SRGN, SRI, SRP14, SRP19, SRP9, SRRM2, SRSF10, SRSF11, SRSF2, SRSF5, SRSF7, SSB, SSBP1, SSBP4, SSH2, SSR3, ST13, ST3GAL1, ST8SIA4, STAB1, STARD7, STAT1, STAT3, STING1, STK10, STK17A, STK17B, STK38L, STK4, STMP1, STX11, STX4, STXBP2, SUB1, SULF2, SUMO2, SUN2, SUSD6, SWAP70, SYAP1, SYF2, SYNE2, SYNGR2, SYNRG, TACC1, TACSTD2, TAF10, TAF1D, TAGAP, TAGLN2, TALDO1, TAMALIN, TANK, TAOK3, TAP1, TAP2, TAPBP, TASL, TBC1D10C, TBC1D4, TBC1D7, TBC1D8, TBCA, TBXAS1, TBXT, TC2N, TCEA1, TCEAL4, TCF12, TCF25, TCF4, TCIRG1, TECR, TENT5C, TERF2IP, TES, TET2, TF, TFEC, TFRC, TGFB1, TGFBI, TGFBR1, TGIF1, THBD, THEMIS2, TIMM8B, TIMP1, TIMP2, TKT, TLE5, TLN1, TLR2, TLR4, TMA7, TMBIM6, TMED2, TMED5, TMEM109, TMEM14A, TMEM14B, TMEM14C, TMEM165, TMEM176A, TMEM176B, TMEM179B, TMEM219, TMEM230, TMEM258, TMEM259, TMEM50B, TMEM51, TMSB10, TMSB4X, TNF, TNFAIP2, TNFAIP3, TNFAIP8, TNFRSF10B, TNFRSF14, TNFRSF1B, TNFSF10, TNFSF13, TNFSF13B, TNIP1, TOB1, TOM1, TOMM20, TOMM5, TOMM6, TOMM7, TOP1, TPI1, TPM1, TPM3, TPMT, TPP1, TPT1, TRA2B, TRABD, TRADD, TRAF1, TRAF3IP3, TRAPPC1, TREM1, TREM2, TRIB1, TRIL, TRIM22, TRIP10, TRIR, TRMT112, TSC22D2, TSC22D3, TSPAN33, TSPAN4, TSPO, TSPYL2, TTC19, TTC39C, TTYH3, TUBA1A, TUBA1B, TUBA1C, TUBA4A, TUBB, TUBB4B, TUBGCP2, TWF2, TXN, TXNDC17, TXNIP, TXNL4A, TYMP, TYROBP, UBA52, UBB, UBC, UBD, UBE2E2, UBE2F, UBE2L6, UBE2N, UBE2S, UBE2V1, UBL5, UBL7, UBXN1, UCP2, UGCG, UNC119, UNC93B1, UPP1, UQCR10, UQCR11, UQCRB, UQCRH, UQCRQ, USF2, USP15, USP3, USP36, UTRN, UVRAG, VAC14, VAMP3, VAMP5, VAMP8, VASH1, VASP, VAV3, VCAN, VDAC2, VEGFA, VEGFB, VIM, VKORC1, VMO1, VMP1, VOPP1, VPS13C, VPS29, VPS37B, VSIG4, VSIR, VTI1B, WARS1, WAS, WASHC4, WDFY4, WDR1, WDR33, WDR83OS, WIPF1, WNK1, WSB1, WTAP, XAF1, XBP1, XCR1, YBX1, YBX3, YME1L1, YPEL5, YWHAE, YWHAH, ZBTB10, ZC3H12A, ZC3HAV1, ZCRB1, ZEB2, ZFAND5, ZFHX3, ZFP36, ZFP36L1, ZFP36L2, ZFYVE16, ZMIZ1, ZNF267, ZNF292, ZNF331, ZNF385A, ZSWIM6, ZYX

Column: CTM2-13-e1429-s002.xls-Table_S6-Unnamed_0
Caption: cells, unbiasedly determined by their gene profiles and canonical markers (Figure 1C and Table **S3**)  Supporting Information  Click here for additional data file
Genes (1791): A2M, A4GALT, ABCA6, ABCA8, ABCF2, ABHD17A, ABHD2, ABL2, ACAA2, ACADVL, ACAN, ACAP2, ACBD6, ACP1, ACSL1, ACSL3, ACTB, ACTN1, ACTN4, ACTR2, ACTR3, ADAM15, ADAM17, ADAMTS1, ADD1, ADD3, ADGRE5, ADIPOR1, ADIPOR2, ADIRF, ADISSP, ADM, ADSS2, AEBP1, AFDN, AFF4, AHI1, AHNAK, AHNAK2, AHR, AIG1, AKAP12, AKAP13, AKAP9, AKIRIN2, AKR1B1, AKT3, ALCAM, ALDH1A3, ALDOA, ALG8, AMOTL1, ANGPTL4, ANKH, ANKHD1, ANKRD10, ANKRD11, ANKRD12, ANKRD13D, ANKRD28, ANO6, ANP32A, ANP32B, ANTXR1, ANXA11, ANXA2, ANXA6, AOPEP, AP1S1, AP2S1, APBB1IP, API5, APLP2, APOD, APOE, APP, ARF1, ARFGEF2, ARGLU1, ARHGAP10, ARHGDIA, ARHGDIB, ARHGEF2, ARID4B, ARID5B, ARL4A, ARL4C, ARL5A, ARL6IP1, ARL6IP4, ARLN, ARMC10, ARPC1A, ARPC1B, ARPC2, ARPC3, ARPC4, ARRDC3, ASAH1, ASH1L, ASL, ASPH, ASPN, ASXL1, ATF3, ATF6, ATF7, ATIC, ATOX1, ATP1A1, ATP1B1, ATP2A2, ATP5F1D, ATP5IF1, ATP5MC2, ATP5MC3, ATP5ME, ATP5MF, ATP5MG, ATP5MJ, ATP5MK, ATP5PD, ATP5PF, ATP5PO, ATP6AP1, ATP6V0E2, ATP6V1B2, ATP6V1F, ATRX, B2M, B4GALT3, BACC1, BAG3, BAMBI, BASP1, BAX, BAZ1B, BAZ2B, BBX, BCAP31, BCAR1, BCKDHA, BCL2, BCL3, BCL7C, BCLAF1, BDH2, BEX3, BFAR, BHLHE40, BHLHE41, BICC1, BICD1, BLOC1S4, BLTP2, BLVRB, BMP8B, BNIP3, BORCS7, BPNT2, BRD2, BRD4, BRI3, BSG, BST2, BTF3, BTG1, BTG2, BTG3, BUB3, BUD23, C11orf96, C12orf75, C1GALT1, C1QBP, C1QL4, C1QTNF1, C1R, C1RL, C1S, C1orf122, C1orf198, C5orf15, C5orf24, C7, C9orf78, CA12, CACYBP, CADPS2, CALCRL, CALD1, CALM1, CALM3, CAMK2N1, CAMSAP2, CANX, CAPG, CAPNS1, CAPZA1, CAPZA2, CAPZB, CAV1, CAV2, CBLB, CBX3, CC2D1A, CCDC12, CCDC47, CCL5, CCN1, CCN2, CCND2, CCND3, CCNH, CCNL1, CCNT1, CCS, CCT3, CCT4, CCT5, CCT6A, CCT8, CD109, CD151, CD164, CD24, CD248, CD37, CD3D, CD3E, CD44, CD46, CD48, CD52, CD53, CD55, CD59, CD63, CD68, CD69, CD7, CD74, CD81, CD9, CDC34, CDC42, CDC42EP1, CDC42EP3, CDC42EP5, CDC42SE1, CDC73, CDH11, CDH19, CDK13, CDK17, CDK2AP2, CDK4, CDKN1A, CDKN1B, CDKN1C, CDKN2A, CDKN2B, CDO1, CDV3, CEBPB, CEBPD, CEBPZ, CENPX, CEP350, CERCAM, CERS2, CFAP36, CFDP1, CFH, CFI, CFL1, CHCHD2, CHD4, CHD9, CHMP1B, CHSY1, CIRBP, CITED2, CITED4, CKAP4, CKLF, CKS1B, CLDN1, CLDN11, CLDN12, CLEC11A, CLEC18A, CLEC2B, CLIC4, CLK1, CLMN, CLN3, CLPP, CLPTM1, CLSTN3, CLTB, CLU, CMPK1, CMTM6, CNIH1, CNIH4, CNN2, CNN3, COBLL1, COL15A1, COL18A1, COL1A1, COL1A2, COL2A1, COL3A1, COL4A1, COL4A2, COL5A1, COL5A2, COL6A1, COL6A2, COL6A3, COL8A1, COL9A3, COLEC12, COLGALT2, COMMD6, COMT, COPA, COPRS, COPS2, COPS5, COPS6, COPS7A, COPZ2, CORO1A, CORO1B, COTL1, COX14, COX17, COX20, COX5A, COX5B, COX6A1, COX6B1, COX7A1, COX7A2, COX7A2L, COX8A, COXFA4, COXFA4L2, CPD, CPE, CPSF6, CPXM1, CRABP2, CREB3L2, CREBRF, CREM, CRIM1, CRIP1, CRIP2, CRISPLD2, CRLS1, CRTAP, CRYAB, CRYBG3, CSDE1, CSNK1D, CSNK1G2, CSRNP1, CST3, CST7, CTBP1, CTDSPL, CTHRC1, CTSA, CTSB, CTSC, CTSD, CTSF, CTSH, CTSK, CTSL, CTSZ, CUTA, CXCL12, CXCR4, CXXC5, CYB5R3, CYBA, CYCS, CYFIP2, CYGB, CYP1B1, CYP27A1, CYP2E1, CYP51A1, CYTIP, DAP3, DARS1, DAZAP2, DCN, DCUN1D5, DDAH2, DDIT3, DDIT4, DDR1, DDR2, DDT, DDX17, DDX18, DDX21, DDX24, DDX39A, DDX3X, DDX42, DDX46, DDX5, DDX51, DDX56, DEPP1, DESI2, DHRSX, DHX36, DIO2, DKK3, DLC1, DNAJA1, DNAJB1, DNAJB11, DNAJC2, DNMT1, DPAGT1, DPYSL3, DRAP1, DSG2, DST, DSTN, DUSP1, DUSP11, DUSP2, DUSP23, DUSP4, DUSP5, DUSP6, DYNC1LI2, DYNC2I1, DYNLRB1, EAPP, EBF2, EBPL, ECE1, ECH1, ECHDC1, ECHDC2, ECM1, ECSIT, EDEM3, EDIL3, EEF1A1, EEF2, EFEMP1, EFHD2, EFNA1, EFNB1, EFTUD2, EGFR, EGLN1, EGR1, EGR2, EGR3, EID1, EIF1, EIF2A, EIF2AK1, EIF2AK2, EIF2S2, EIF3B, EIF3E, EIF3F, EIF3H, EIF3K, EIF3L, EIF3M, EIF4A1, EIF4B, EIF4EBP3, EIF5, EIF5A, ELF1, ELF2, ELK3, ELL2, ELOB, EMC7, EMILIN1, EML4, EMP1, EMP2, EMP3, ENDOD1, ENG, ENO1, ENPP1, ENSA, ENTPD2, EPAS1, EPB41L2, EPC1, EPN1, EPRS1, EPS8, ERCC1, ERN1, ERO1A, ERP29, ESYT2, ETS1, ETS2, ETV4, EVL, EXOC4, EXOC7, EXOSC5, EZR, F2R, F3, FADS3, FAM133B, FAM162A, FAM174C, FAM20C, FAM89A, FAP, FASTK, FAT1, FAU, FBL, FBLN1, FBLN2, FBN1, FBXO32, FBXO9, FBXW11, FERMT2, FGFR1, FGL2, FHL1, FHL2, FILIP1L, FKBP4, FKBP5, FKBP7, FLNA, FLOT1, FLRT2, FLT3LG, FMNL2, FMO2, FMOD, FN1, FNBP1, FNBP4, FNDC1, FNDC3B, FNIP1, FOS, FOSB, FOXC1, FOXC2, FOXD1, FOXD2, FOXN3, FOXO1, FOXO3, FOXP1, FOXS1, FRMD4A, FRMD6, FRYL, FRZB, FSTL1, FTH1, FTL, FUNDC2, FUS, FXYD1, FXYD5, FXYD6, FYB1, FYN, FZD1, FZD2, G3BP1, GABARAP, GABARAPL1, GADD45A, GADD45B, GADD45GIP1, GALNT11, GALNT3, GAP43, GAPDH, GART, GAS7, GASK1B, GBA1, GDF15, GEM, GGCT, GGT5, GJA1, GJB2, GLCE, GLG1, GLIPR1, GLOD4, GLS, GLT8D2, GLUD1, GMDS, GMFG, GNAS, GNG2, GNG5, GNL3, GOLGA4, GOLIM4, GOLPH3, GPATCH4, GPC1, GPC3, GPI, GPNMB, GPSM3, GSN, GSTK1, GSTM3, GTF2F1, GTF2H5, GTF2IRD2B, GTF3A, GUCY1B1, GUK1, GULP1, GYPC, H1-0, H1-10, H1-2, H2AZ2, H3-3B, HAPLN1, HBP1, HCLS1, HCST, HDDC2, HDGFL3, HDLBP, HEATR1, HEBP2, HECA, HECTD1, HEXA, HEY1, HEYL, HGS, HIC1, HIF1A, HIGD2A, HILPDA, HINT1, HIPK3, HIVEP2, HLA-A, HLA-B, HLA-C, HLA-DPA1, HLA-DPB1, HLA-DRA, HLA-DRB1, HLA-E, HLA-F, HM13, HMGA1, HMGB2, HMGN3, HNRNPA0, HNRNPA1, HNRNPA3, HNRNPH1, HNRNPU, HNRNPUL1, HOOK3, HOPX, HSF1, HSP90AB1, HSPA1A, HSPA1B, HSPA5, HSPA8, HSPA9, HSPB1, HSPD1, HSPE1, HSPG2, HSPH1, HTRA1, HTRA3, IARS2, ICA1, ICAM1, ICAM3, ICE1, ID2, ID3, ID4, IDH2, IDH3B, IDH3G, IDS, IER2, IER3, IER5L, IFI16, IFI27L2, IFI6, IFITM1, IFITM2, IFNGR1, IFRD1, IFT57, IGF1, IGF2R, IGFBP4, IGFBP5, IGFBP6, IGFBP7, IK, IKBIP, IKZF1, IL2RG, IL32, IL6R, IL6ST, IL7R, ILF2, ILF3, ILK, IMP4, ING1, INPP1, INTS6, IP6K2, IPO9, IQGAP1, IRF1, ISCU, ISG20, ISLR, ITGA1, ITGA10, ITGA3, ITGA5, ITGAV, ITGB1, ITGB2, ITGB4, ITGB5, ITGBL1, ITM2A, ITM2B, ITPR2, IVNS1ABP, JAG1, JMJD1C, JTB, JUN, JUNB, JUND, JUP, KARS1, KCNK12, KCNN4, KCTD12, KDELR1, KDM5B, KDSR, KEAP1, KHDRBS1, KIAA0040, KIAA1217, KIAA1755, KIF22, KLF10, KLF13, KLF2, KLF3, KLF4, KLF6, KLF9, KLRB1, KLRC2, KMT2E, KRT19, KRTCAP2, KTN1, LAMA2, LAMB1, LAMB2, LAMC1, LAMP1, LAMTOR1, LAMTOR2, LAMTOR4, LAMTOR5, LAPTM4A, LAPTM4B, LAPTM5, LARS1, LASP1, LCP1, LCP2, LDHA, LDHB, LEF1, LETMD1, LGALS1, LGALS3, LGALS3BP, LGMN, LHFPL6, LIMA1, LIMCH1, LIMD2, LIME1, LIMS1, LITAF, LMAN1, LMBR1, LMBRD1, LMF2, LMNA, LNPEP, LOXL2, LRP1, LRP10, LRPPRC, LRRFIP1, LSM2, LSM5, LSM8, LSP1, LTAP1, LTB, LTBP1, LTBP2, LTBP3, LTBP4, LTBR, LUC7L, LUC7L3, LUM, LYST, LZTS1, MACF1, MACROH2A1, MAF, MAN2A1, MANF, MAP1A, MAP1B, MAP1LC3A, MAP1LC3B, MAP4, MARCKS, MARCKSL1, MAT2B, MATN2, MBD2, MBNL1, MCC, MCFD2, MCL1, MCUR1, MDFI, MDFIC, MDM2, MEA1, MEAF6, MED10, MED28, MED29, MESD, MET, METAP2, METTL26, MFAP2, MFGE8, MGAT1, MGP, MGST1, MGST3, MIA, MICOS10, MIDN, MIEN1, MIF, MINDY2, MKLN1, MLEC, MLF2, MLXIP, MMP14, MMP2, MMP21, MMP24OS, MOB1A, MOGS, MORF4L1, MOXD1, MPC1, MPC2, MPG, MPHOSPH10, MPLKIP, MRAS, MRC2, MRPL17, MRPL20, MRPL21, MRPL24, MRPL36, MRPL51, MRPL57, MRPS15, MRPS2, MRPS21, MRPS24, MRPS30, MRPS34, MRPS6, MSN, MT-CO1, MT-CO2, MT-CO3, MT-ND1, MT-ND3, MT-ND4, MT-ND4L, MT-ND5, MT-ND6, MT1E, MT1X, MT2A, MTDH, MTG1, MTHFD2, MTLN, MXRA7, MXRA8, MYADM, MYL9, MYO6, MZT2A, MZT2B, NAA20, NAA38, NACA, NAGK, NAMPT, NAP1L4, NASP, NAV2, NBL1, NBPF15, NCOR2, NDRG1, NDRG2, NDUFA1, NDUFA10, NDUFA12, NDUFA13, NDUFA3, NDUFA7, NDUFAF4, NDUFAF8, NDUFB10, NDUFB11, NDUFB2, NDUFB3, NDUFB5, NDUFB7, NDUFB9, NDUFC1, NDUFC2, NDUFS2, NDUFS5, NDUFV1, NDUFV3, NECTIN2, NEDD9, NEK7, NELFCD, NEU1, NFAT5, NFE2L2, NFIA, NFIC, NFKBIA, NFKBIZ, NGFR, NGRN, NHERF1, NHP2, NICOL1, NID1, NINJ1, NKG7, NKTR, NME1, NME2, NME3, NNMT, NOB1, NOL3, NOL7, NONO, NOP53, NOP58, NOSIP, NOTCH2, NOTCH3, NPC2, NPDC1, NPEPPS, NPM1, NQO2, NR1H3, NR2F2, NR2F6, NR4A1, NR4A2, NRDC, NREP, NRP2, NSA2, NT5C3A, NT5E, NTPCR, NUCB2, NUCLEOLIN, NUDCD3, NUMBL, NUPR1, OAF, OAT, OCIAD2, ODF2L, OFD1, OGFR, OLA1, OLFML2B, OLFML3, OMD, OPTN, OSBPL9, OSMR, P2RY14, P4HTM, PA2G4, PABPC1, PAFAH1B3, PAIP2, PALLD, PAM, PAM16, PAMR1, PAPSS2, PARK7, PAWR, PBRM1, PCBD1, PCF11, PCOLCE, PDAP1, PDCD2, PDCD4, PDCD6, PDE4B, PDE4D, PDE4DIP, PDGFRA, PDGFRB, PDGFRL, PDIA6, PDLIM3, PDLIM4, PDLIM5, PDLIM7, PEAK1, PEBP1, PER1, PERP, PET100, PFDN2, PFDN4, PFDN5, PFKFB3, PFN1, PGF, PGK1, PHACTR2, PHB1, PHC2, PHF20L1, PHGDH, PHIP, PHLDA1, PHLDA3, PHLDB1, PI16, PIGC, PIM3, PKDCC, PKM, PKN2, PLAAT4, PLAC9, PLAUR, PLCG1, PLEC, PLEKHA1, PLIN2, PLIN3, PLK3, PLOD1, PLOD2, PLP2, PLPP1, PLPP3, PLS3, PLSCR4, PLTP, PLXDC1, PLXNB2, PMEPA1, PMF1, PMM2, PMP22, PMPCB, PNISR, PNKD, PNRC1, PODNL1, POGZ, POLD2, POLD4, POLR1H, POLR2A, POLR2G, POLR2J, POLR2J3, POLR2L, POLR2M, POLR3C, POMGNT1, PON2, POP7, POR, PPFIBP1, PPIA, PPME1, PPP1CA, PPP1R10, PPP1R12A, PPP1R14B, PPP1R15A, PPP1R18, PPP1R7, PPP2CB, PPP2R1A, PPT1, PRCP, PRDM1, PRDX4, PRDX5, PRDX6, PRELID1, PRELP, PRKCA, PRNP, PRPF40A, PRPF6, PRPF8, PRR13, PRRC2C, PRRX1, PRSS23, PSMA2, PSMB10, PSMB3, PSMB4, PSMB5, PSMB8, PSMB9, PSMC2, PSMC5, PSMD1, PSMD11, PSMD12, PSMD2, PSMD4, PSME1, PSMG1, PTBP3, PTCH1, PTCH2, PTGDS, PTOV1, PTP4A2, PTPA, PTPN13, PTPN9, PTPRC, PTPRCAP, PTTG1IP, PURA, PWP1, PXYLP1, QPCT, QSOX1, RAB13, RAB24, RAB31, RAB34, RAB9A, RAC2, RACK1, RAD23A, RALBP1, RAMP2, RAP1B, RAPGEF5, RASD1, RASSF2, RB1CC1, RBBP6, RBFOX2, RBIS, RBM25, RBM27, RBM3, RBM39, RBM8A, RBMS1, RBMS3, RBMX, RBP1, RCN1, RCN2, RCN3, RDX, REL, RELB, RESF1, REST, RETREG2, REX1BD, REXO2, RGS1, RGS10, RGS11, RGS16, RGS2, RGS21, RGS3, RHEB, RHOB, RHOBTB3, RHOD, RHOG, RIN2, RING1, RND3, RNF114, RNF130, RNF145, RNF157, RNF181, RNF187, RNF213, RNF24, RNMT, RNPS1, RO60, ROCK1, ROCK2, ROMO1, RORA, RP9, RPL10, RPL10A, RPL11, RPL12, RPL13, RPL13A, RPL14, RPL15, RPL17, RPL18, RPL18A, RPL19, RPL21, RPL22, RPL22L1, RPL23, RPL23A, RPL24, RPL26, RPL27A, RPL28, RPL29, RPL3, RPL30, RPL32, RPL34, RPL35, RPL35A, RPL36, RPL36AL, RPL37, RPL37A, RPL39, RPL41, RPL5, RPL6, RPL7, RPL7A, RPL8, RPLP0, RPLP1, RPLP2, RPP21, RPS12, RPS13, RPS14, RPS15, RPS15A, RPS17, RPS18, RPS19, RPS2, RPS20, RPS21, RPS23, RPS24, RPS25, RPS27, RPS27A, RPS27L, RPS28, RPS29, RPS3, RPS3A, RPS4X, RPS4Y1, RPS5, RPS6, RPS7, RPS8, RPS9, RPSA, RRAS, RRM2B, RRP15, RRP1B, RSL1D1, RSL24D1, RSRC2, RSRP1, RTF2, RTN4, RTRAF, RUNX1, RWDD1, S100A1, S100A10, S100A11, S100A12, S100A13, S100A16, S100A4, S100A6, S1PR3, SAMHD1, SAMSN1, SARAF, SAT1, SAT2, SCAF11, SCAMP3, SCCPDH, SCN7A, SCNM1, SCPEP1, SCRG1, SCUBE3, SDC2, SDCCAG8, SDHD, SEC31A, SEC61B, SEC61G, SEC62, SELENOK, SELENOP, SELENOW, SEM1, SEMA3C, SEPTIN10, SEPTIN6, SEPTIN9, SERF2, SERINC1, SERINC3, SERP1, SERPINA3, SERPINE1, SERPINE2, SERPINF1, SERPING1, SERPINH1, SERTAD1, SERTAD2, SET, SETD5, SF1, SF3A2, SF3B2, SF3B5, SFRP4, SGCB, SH3BGRL3, SH3BP1, SH3D19, SHC1, SHFL, SHISA3, SHMT2, SIN3B, SKAP2, SKIL, SKP1, SLC16A3, SLC1A3, SLC20A1, SLC25A13, SLC25A37, SLC29A1, SLC2A3, SLC2A4RG, SLC35B2, SLC38A2, SLC39A1, SLC39A14, SLC3A2, SLC40A1, SLIRP, SMAD4, SMAP2, SMARCA4, SMARCC2, SMARCE1, SMC3, SMCHD1, SMG1, SMIM19, SMIM26, SMIM29, SMIM3, SMIM31, SMTN, SNAI1, SND1, SNED1, SNORC, SNRNP200, SNRNP70, SNRPB, SNRPD2, SNRPD3, SNRPE, SNRPN, SNX13, SNX3, SNX9, SOCS1, SOCS3, SOD2, SOD3, SON, SORBS3, SOX4, SOX5, SOX9, SPAG9, SPARC, SPARCL1, SPATS2L, SPCS3, SPG21, SPG7, SPIN1, SPOCK1, SPOCK2, SPON2, SPP1, SPR, SPRED1, SPRY4, SPTAN1, SPTSSA, SQSTM1, SREK1, SRGN, SRM, SRP14, SRP9, SRPRA, SRPX, SRPX2, SRRM2, SRSF1, SRSF10, SRSF11, SRSF2, SRSF5, SRSF7, SSBP1, SSBP2, SSPN, SSR2, SSR4, SSRP1, ST13, ST3GAL1, STAG2, STARD13, STARD3NL, STAT1, STAT3, STAT6, STAU1, STK17A, STK17B, STK24, STK38L, STK4, STMP1, STX10, STX16, SUB1, SULF1, SULT1A1, SUMF2, SUMO3, SUN1, SUPT5H, SUZ12, SYF2, SYNE1, SYNE2, SYNGR2, SYPL1, TACC1, TAF10, TAF15, TAF1D, TAF6, TAF7, TALDO1, TANC1, TAX1BP1, TBC1D8, TBCA, TCEA1, TCEAL3, TCEAL4, TCF4, TCN2, TCP1, TEAD1, TECR, TENM2, TENT5A, TF, TFPI, TGFA, TGFB1, TGFB1I1, TGFBI, TGFBR2, TGIF1, THBD, THBS1, THBS2, THY1, TIAM1, TIMP1, TIMP2, TIMP3, TIPRL, TLE5, TM4SF1, TMA7, TMBIM4, TMCO1, TMED4, TMED5, TMED9, TMEM109, TMEM120A, TMEM14B, TMEM14C, TMEM158, TMEM18, TMEM204, TMEM205, TMEM219, TMEM243, TMEM248, TMEM258, TMEM259, TMEM43, TMEM60, TMEM87A, TMEM98, TMEM9B, TMF1, TMSB4X, TMUB1, TNC, TNFAIP3, TNFAIP6, TNFAIP8, TNFRSF11B, TNFRSF12A, TNFRSF21, TNFRSF6B, TNKS2, TNPO1, TNRC6B, TNS1, TNS3, TOMM20, TOMM22, TOMM6, TOP1, TPBG, TPI1, TPM1, TPM2, TPM4, TPR, TPT1, TRA2B, TRADD, TRAPPC1, TRDMT1, TRIL, TRIM27, TRIM28, TRIM47, TRIO, TRMT112, TRPM7, TRPS1, TSC22D1, TSC22D3, TSC22D4, TSNAX, TSPAN7, TSPO, TSPYL2, TSR3, TTC19, TUBA1A, TUBA1C, TUBB, TUBB2A, TUBB3, TUBB4B, TUBB6, TUFM, TUSC3, TWF2, TWIST1, TXN2, TXNDC17, UAP1, UBALD2, UBC, UBE2B, UBE2E2, UBE2G2, UBE2H, UBE2L6, UBE2Q1, UBE2S, UBE2V1, UBL5, UBTD1, UBXN1, UBXN4, UCHL5, UFC1, UGDH, UGP2, UHMK1, UPP1, UQCC3, UQCR10, UQCR11, UQCRB, UQCRH, UQCRQ, USE1, USP10, USP3, VAMP5, VAT1, VCAN, VDAC1, VDAC2, VEGFA, VGLL4, VIT, VKORC1, VMP1, VPS13C, VPS35, VPS36, VPS51, VSTM4, VTI1B, WASF2, WBP2, WIPF1, WIPI1, WLS, WSB1, WTAP, WWP2, XBP1, XRCC5, YBX1, YBX3, YIPF3, YIPF5, YME1L1, YPEL5, YWHAH, YWHAQ, YWHAZ, ZBTB20, ZBTB7A, ZC3H15, ZC3H6, ZC3HAV1, ZCCHC7, ZCRB1, ZDHHC4, ZEB2, ZFAND2A, ZFHX4, ZFP36, ZFP36L1, ZFP36L2, ZIC1, ZMAT3, ZMIZ1, ZNF292, ZNF331, ZNF385D, ZNF428, ZNF503, ZNF622, ZNF638, ZNF644, ZNF706
